Gene lists read by software from the paper's tables and supplementary files (Rummagene). Names were converted to human gene symbols, whatever the organism studied; row order is not kept.

Genes (8): CHST12 SULT1A2 GOT2 TSTD1 CDO1 MPST CSAD ENOPH1
Column: tcr-14-06-3452.nxml-Table_1-Gene_symbol

Genes (11): PAPSS1 CHST12 SULT1A2 SULT1A1 BPNT1 CHST11 SULT1E1 PAPSS2 CHST13 SULT1A4 SULT1A3
Column: tcr-14-06-3452-supplementary.pdf-1-Gene

Paper: PMC12268877
